Gene lists read by software from the paper's tables and supplementary files (Rummagene). Names were converted to human gene symbols, whatever the organism studied; row order is not kept.

Genes (7): NCAM1 CD38 SDC1 CD68 CD163 CD4 CD8A
Column: DataSheet3.pdf-1-Unnamed_0; DataSheet3.pdf-2-Unnamed_0; DataSheet3.pdf-3-Unnamed_0

Paper: PMC11808021
